Paper: PMC9258208
Gene lists read by software from the paper's tables and supplementary files (Rummagene). Names were converted to human gene symbols, whatever the organism studied; row order is not kept.

Column: 13045_2022_1306_MOESM1_ESM.docx-4-Gene_ID; 13045_2022_1306_MOESM1_ESM.docx-4-Gene_Symbol
Caption: in this study were obtained from commercial sources and are described in Additional file **1**  Additional file 1. Figure S1. Smyca expression correlates with poor prognosis. (A-F) Kaplan-Meier analysis of Smyca expression in relation to the overall survival (A, C, E, F) and disease-free survival (B, D) of indicated cancer types. Data were retrieved from TCGA data sets (A, B) or GEO data sets (C, D, E), or generated from an in house cohort (F). Patients were grouped into high and low expression based on the median expression level. Patients without survival information were omitted. Hazard ratio (HR) and P values are determined by log-rank test. (G) Smyca expression in HCC tumor tissues and adjacent normal tissues analyzed by qRT-PCR. (H–K) The correlation of Smyca expression with the stage (H, J) and invasiveness (I, K) of indicated cancer types. Data in (G-K) are presented by Whiskers boxplot, whiskers: min to max, bound of box: lower and upper quartiles, center line: median. Data points derived from basal-like subgroup of patients are marked in blue in (K). P values in (G), (H), (I), (J), (K) are determined by unpaired t-test. (L) Smyca expression in different subtypes of breast cancer patients analyzed by qRT-PCR. Data are expressed as mean ± SD. P values are determined by oneway ANOVA with Tukey’s post hoc test. Figure S2. Smyca promotes EMT. (A) Smyca expression in different breast cancer and HCC cell lines analyzed by qRT-PCR and represented as copy numbers. Data are expressed as mean ± SD from three independent experiments. (B) qRT-PCR analysis of indicated miRNAs in MDA-MB-231 cells stably expressing various Smyca shRNAs. Data are normalized with that of control cells and are expressed as mean ± SD from three independent experiments, ns, not significant by one-way ANOVA with Tukey’s post hoc test. (C, D) Western blot analysis of EMT markers in Hs578T cells stably expressing Smyca shRNAs (C) or MCF7 cells stably overexpressing Smyca (D). The amounts of each protein in relation to the control cells are indicated under the bands. Smyca expression levels in these stable lines are shown on the left panels. Data are mean ± SD from three independent experiments. (E-H) Cell proliferation (E, F) and cell viability (G, H) assays of M10 cells stably expressing Smyca (E, G) or MDA-MB-231 cells stably expressing Smyca shRNAs (F, H). Data are mean ± SD, n=3. P values are determined by unpaired t-test (E, G) or one-way ANOVA with Tukey’s post hoc test (F, H), ns, not significant. Figure S3. Bioinformatics and cell-based analysis for the relation of Smyca to TGF-β signaling. (A) Summary of the GSEA analysis for the match of Smyca signature with the indicated signatures. Data origin indicates the source database or the first author identifying the gene signature. (B) Intersection of Smyca-induced DEGs derived from MDA-MB-231 cells with Smad2/3 ChIP-seq data derived from Hs578T cells and BT-549 cells. The full list of overlapped genes is shown in Table S5 [...]
Genes (70): FXYD5 PDXK CAV1 TRIB3 SLC25A45 NDST1 PRR14 ARSB NEK6 NFKBIA IRF2BP2 TSPAN1 MSANTD3 S100A2 SCD AMIGO2 SMAD6 UBE2B DNAJB2 HMGA1 EMC3 UBE2H FOXC1 METTL2B HES1 TMEM200B RXRA ARHGEF40 HEXB AFAP1 RGMB PPP1R14B SLC39A14 VIM ID2 HRH1 GPRC5A FBXO17 ABCC3 BHLHE40 LDHA THBS1 TAGLN2 MT2A MPP4 WNT7B FAT3 CHST3 CLDN2 HERC3 NPLOC4 NBPF1 CERCAM GAS2L1 SAT1 NRG1 S100A10 TSC22D2 XIAP FADS2 NNMT PLEKHG4 MAST4 SYNPO UGP2 NR2F1 PARP9 TBC1D12 SKI DDIT4
